Paper: PMC4005386
Source: Rummagene, which extracts columns of genes from supplementary tables. Genes are given as human symbols even where the study used another organism, and not in the table's order.

Column: v1.xml-Table_1-Drug_target
Genes (8): FYN, GRB2, IKBKB, KDR, NFKB1, PHGDH, RET, VIM
